Gene lists read by software from the paper's tables and supplementary files (Rummagene). Names were converted to human gene symbols, whatever the organism studied; row order is not kept.

Genes (14): ABCC1, COMT, CSNK2A2, DCTPP1, DNMT1, F2RL1, GLA, HDAC2, IMPDH2, LOX, PRKACA, PTGES2, RIPK1, SIGMAR1
Column: nihpp-2020.03.22.002386v3.nxml-Table_1a-Human_Gene

Paper: PMC7239059
